Paper: PMC7171491 (part 2 of 2)
Gene lists read by software from the paper's tables and supplementary files (Rummagene). Names were converted to human gene symbols, whatever the organism studied; row order is not kept.

Column: jcav11p3783s2.xlsx-CvsD-GeneName
Caption: Supplementary table  Click here for additional data file
Genes (2230): MAPK13, ARL6IP6, CCDC102B, ACTRT3, LCE3D, DBF4, HSD17B12, ZNF256, ERLEC1, ZNF765, RDH11, SAMD9L, TRUB1, IL1B, MAPK12, ZKSCAN8, APOBEC3A, MMD, MCM10, CPAP, NDFIP1, MASTL, ZNF606, NEK2, CD164, DUSP2, PLIN4, FIGNL1, GTSE1, RIF1, CLN5, CCDC91, RUNX2, NREP, MLEC, MSX1, ZBTB6, TINCR, APLN, SRPK1, CXCL13, ACTR2, C5orf22, DNM1L, CCDC3, RNF139, RCN1, VCAN, ARHGAP27, PDP1, HOXC9, ZNF200, HERC5, MISP, DLX4, CLEC4A, CCDC34, STYX, LUM, DNAJB14, GALNT12, PI4K2B, FAM161A, SCN4B, RRS1, RLIM, LAMB3, STARD7, INKA1, PARPBP, CCDC159, PFDN4, UBE2T, PRTFDC1, SRFBP1, FHL1, STRIP2, MYL9, ZNF510, YEATS4, PHTF1, ADH1B, COMMD2, ADTRP, WNK4, LGALS9C, SCNN1A, NUDT8, REEP6, TGFBI, MPZ, PCNA, TTC32, LDHD, F2RL2, CASQ2, CNFN, RBM3, LIMS2, SLC33A1, OSTM1, HILPDA, KRT17, LRRC40, CRACDL, ANO1, PTK6, CCRL2, NEK7, ZNF189, FANCA, RIGI, ZNF33B, RNASE1, LRFN1, DLGAP5, KRAS, CCSAP, NLN, PMEPA1, NAE1, TIPIN, SLC39A10, RAB3IP, CFD, CLIC3, SLC45A4, FMNL2, RO60, TUSC3, BUB3, PNCK, NDC1, UBE2K, MTERF3, RNF2, GCOM1, TCF21, SYPL1, DEPP1, ZDHHC17, XAF1, ZBTB16, PNRC2, FAM111B, RFC4, PRIM1, GNS, SACK1G, SCOC, BID, HMCN2, UNC50, AMTN, TAF2, NKX2-5, PLEKHN1, MYOZ1, TMEM79, AOC3, SEZ6L2, SRRD, ZNF587B, VPS26A, CACNB2, LACTB2, FAM3C, MACIR, EML4, EPS8L1, TBX6, ITM2A, HSPA6, TAGLN, RGS19, MAML3, PRMT3, DPM1, ZNF677, MTHFD1L, TPD52L1, CLIC4, CAMSAP3, TRPC6, ALCAM, LDB3, NDUFAF5, ZBTB47, YWHAQ, ACTA2, MYO15B, CSTF1, HSPB8, MAMDC2, TMEM267, SEL1L, SMARCA5, FAM8A1, DEAF1, PRR16, METRNL, HMGA2, NUP107, MTMR6, CASP3, PPFIBP2, B4GALNT1, LCE3E, KRT15, RAP2C, SLC9A9, DIPK2B, UGGT1, UGT1A7, MRPS6, PLAU, RPA3, AMMECR1, HLTF, KRR1, ARRB1, ANXA9, CILP, FIRRM, FAM25C, ATG5, CKAP2L, UHRF1, AIM2, ADAMTS2, DEPTOR, ZNF529, TSEN15, CAMK2N2, SEC61G, SOX21, TMEM168, CDC7, SLC30A5, SMOC2, RAP1GAP, GSN, CDK1, SLC36A4, SHMT1, FBXO5, MOB4, FNDC1, PTN, RASL12, ACER1, ZNF280C, EEIG2, PSMD10, HSP90AB1, SET, PLCB1, MRPS35, H2BC9, ANXA1, CYP2C9, FAM107A, NAA50, C6orf62, CALU, LEMD3, CSAG2, ICA1, ZNF708, RTN4R, RHCG, PLK4, GXYLT1, ENC1, LRRC8D, DNAH14, LEPROT, RWDD4, HSPB6, PYGM, ALDH4A1, SOD3, TRMT61B, SLC2A6, PHYHD1, MEX3A, SLC9A7, ATP6V1A, SFT2D1, TTYH3, FXYD1, L3HYPDH, NT5C3A, GPR146, MBTPS2, PYURF, EVPLL, CXCL9, ZNF391, TGFBR3, GEN1, BLM, DUOX1, ANK2, DNAAF2, HOXD10, SCARA3, BATF2, RAP1B, ROM1, FAM3D, STN1, COL4A1, P3H2, MDK, PRNP, XPOT, VRK1, SIAH1, NOC3L, SNCA, NIP7, XCL1, CXCL12, ERCC4, CYRIB, ZNF367, STK17A, RAD51, PAQR5, B3GNT3, TEX30, C5orf15, RBPMS2, ZRANB3, RGS11, ZNF26, KIFBP, ZC4H2, THAP5, COQ3, B3GNT8, ZFAND2A, ICOS, PCMTD1, WDR89, NCAPH, ANLN, RAI14, MCM2, PI15, MED6, SFRP2, TCP1, C6orf132, KCNH2, VAMP4, TICAM1, CENPE, JMJD7-PLA2G4B, IFIT3, EAPP, ZFP36, KALRN, XPNPEP2, ELMOD2, KRTAP3-2, OSGEPL1, UNC13B, PAK1IP1, TAF5, MGLL, POGLUT1, CEP135, PALM, APCDD1L, RHOD, CENPF, TNFRSF12A, COQ10B, POLE2, LYPLAL1, CRAT, MARCKSL1, MNAT1, GPX3, DCAF13, RUMY4, SPRR2E, DRAM1, NAA30, NRG2, DHCR24, ITPR3, PGM5, SOX17, TGM5, SPRY2, ORMDL1, MYO1B, CDC6, THAP12, VSIG2, H4C9, ALG8, TFB2M, AOX1, XRCC2, ZNF707, SPDL1, CDC45, GMCL1, PRMT6, KIAA1586, KRT75, MTHFD2, SLC16A1, TNFSF10, RNF175, F2R, LBR, PAICS, DSP, CLDN7, MRPS18C, CCNB1IP1, FSD1, METTL23, CSF2, TM9SF3, SKA2, SINHCAF, TATDN1, CYP2E1, ATP6V1C1, SPRR3, FKBP14, MRPL42, TIMM9, ERO1B, KRABD5, PLA2G7, ADAMTS14, PRRX1, TNS1, MTDH, POLQ, CMPK2, BEND6, ADHFE1, CENPI, ATP1B3, TTC39A, SCCPDH, SDCBP2, CLEC7A, LRRC58, ARHGEF10L, DNAJC2, ZNF281, MXI1, TNXB, COL3A1, CMA1, FYB1, KIF11, OSGIN2, SEMA3C, TMPRSS4, TMEM67, CMC2, HK1, RAMP2, MYCL, ADAMTSL5, OASL, TCEAL1, MUC3A, NUP160, TPX2, ENAH, CAD, IL11RA, IFI6, CCNO, ANKRD35, CHUK, MSH6, GALNT15, RAD1, HPSE2, CD300LF, PRR4, NUP58, MLF1, HOXC10, AJAP1, COL14A1, SERPINE1, TIGAR, FSCN1, TBL1XR1, TRAM1, DNAJB4, RAE1, PPAT, MMS22L, TCEAL9, C21orf91, LAPTM4B, LGI3, HSPA8, DCPH1, GNG10, IER5L, WDR35, KCNK6, YWHAG, TTI1, RPF2, LLGL2, PRKD3, P2RY6, SPINK5, ZDHHC11B, ZNF365, CEP83, RMP64, IMPA2, NUDCD2, KIF1C, DERL2, SPCS3, PYROXD1, XPO5, FKBP7, INTS13, RNASEH2B, NMI, CBR1, CREBL2, HOXC13, CCDC80, LRRFIP2, CEP78, CCL23, HNRNPLL, AGRN, CALHM6, FANCM, CCNE2, N4BP3, SOAT1, ZBED2, SAMSN1, MIS18BP1, IGF2, RPAP3, NYNRIN, MRPS28, SNRNP48, CDC27, IL1R2, PRSS22, NBN, HEMK1, DNAJB9, ARL14EP, HMMR, OMG, TEDC2, HLA-DQB2, RUNX1, CHI3L1, CMTM6, ZNF431, CACYBP, DMXL2, CCPG1, MAB21L4, ADAMTS12, SDC2, CCT2, TAFA5, NKRF, HEATR3, ITPRID2, PBK, MAPK3, NADK2, ZNF239, VAMP7, ANOS1, SLC25A23, PPP1R14A, UBXN4, MMP13, PPP3R1, LRP11, CST1, MSR1, PITX1, PRDX3, NIFK, C1QTNF6, SOD2, ZNF75A, TSLIG3B, GTF3C4, ITGA8, PPP2R3C, RIBC2, PKP3, GPT2, NUDT21, CCNB1, AZIN1, CENPN, YAE1, CRYL1, SSR1, MOB1A, ORC4, SNCG, FYCO1, FPR3, CISD2, COA6, DUSP5, SNX5, ARFGAP1, ATG9B, LIPH, TMEM132A, ZNF37A, KANK1, PSMA7, TMA16, USP18, EXOC5, NUP54, DNAJA1, PIK3AP1, EIF2S2, NXPH3, ITGA11, GORAB, NEDD1, LPL, PLXNB1, RAB25, CANX, ABCA8, COBL, TMEM60, POLR1B, TMEM126B, AP1S2, SMIM10L1, KDELR2, RNF223, ZBTB7C, NEDD4, ESM1, ZBTB39, KPNA2, SMTNL2, RAET1L, GLIPR1, DUSP4, PIGK, SLC25A17, MYCN, MZT1, LPIN1, CEP97, LAMP5, MAPRE1, SCAF11, DPT, TACR2, MCM4, TACC2, S100A14, OCIAD2, CD1C, DBI, G3BP1, COX7A1, SLC17A9, AIDA, PIM1, TRIM29, IL11, TRIM27, ECE2, DDX60L, ENTREP1, BRMS1L, CLEC2D, FZD6, GMPS, SLC9A6, KRT6C, BZW2, PRPS1, DENR, AHDC1, SLC39A8, POU6F2, USP2, C1orf116, TRMT10C, ODC1, TIMCC, ACAA1, KRT8, EPN3, PTGR1, LSS, CCDC69, ORC3, TRIM17, PPP1R13L, DHFR, CXCL8, SVIL, CTSC, TPM2, KCNMA1, SLC5A1, TIMM8A, SCAMP1, SOX4, CCDC117, CRTAC1, GBP6, LMNB1, GREM2, PRSS27, FAM25G, BOC, SRP54, CTSG, EVPL, FAM199X, SLC35B4, ZNF616, LETM2, PDE2A, TMEM263, MSH2, ITGA4, TTL, EXOSC3, DDHD1, GMNN, PARP14, CAPN3, SMURF2, ZRANB2, COA7, ANKRD65, SASS6, CXCL5, TXNDC12, FANCI, MYO5B, SESN2, ERI1, SPNS2, PLA2G5, EMB, TMED8, ABLIM3, GAB2, ZNF680, LGALS7B, GTF2E1, MAP2, ASPM, ABRACL, ZNF22, SSR3, CENPQ, UCHL1, STK17B, RUMY1, C1D, CXCL10, WNT5A, CAPN6, DBNDD1, HDAC11, NUSAP1, CRABP2, DCLRE1B, ASF1B, MANEA, SESTD1, PARP11, FCF1, PRELP, CCDC88A, LYPD3, PHLDB3, TMEM108, SLC19A1, LMOD1, GALNT17, PMAIP1, EPB41L4B, SHROOM3, RASL11A, OAS2, ACACB, IFI44L, NUP155, BUB1, LIMCH1, ARHGAP18, ANKEF1, RAD21, ECRG4, EEF1E1, MARS2, SNX10, DUSP12, ZNF623, LDHB, C2orf69, HSPA13, UBE2D1, CALB2, CENPA, CCNT1, MKNK2, MX2, TNFAIP6, RBM12B, ALS2CL, PLXNA1, ARFGAP3, POGLUT2, FAM25A, DSG2, PAQR8, TK1, IL4I1, CHEK2, EIF5A2, HPS3, PLCD4, PRKAB2, IFT25, PLA2G3, LCN6, LIN9, TYW2, DUS4L, ABI3BP, FBN2, PTPN4, DHRS1, KIF18A, TBC1D3L, S100A9, SPINT1, NUDT11, ZNF92, ANKRD49, ADAM12, PAIP1, ZNF124, ATP13A3, ERH, RBM45, ZNF518B, SMS, DEGS2, CSRP1, UBE2C, SELP, TMEM87B, PAG1, KIF2A, PCGF5, HSPA5, BHLHE41, AKR1C1, ZCRB1, GNA13, ZNF480, VBP1, PXYLP1, UGGT2, HS2ST1, PI16, TONSL, SAMTOR, GGT6, SBSN, GDF11, CFAP251, FBXL7, STIL, SGPP1, POLR1F, SNRPG, TCFL5, CALML3, ERGIC2, PTK7, ADSS2, SULF1, FAM13C, STX6, ESCO2, CLYBL, NEMP1, SENP1, SNAI2, GNLY, QSOX2, ZNF275, OSTC, COLGALT1, MAOB, SYBU, POT1, CDHR1, NUP35, PHF14, SDHAF3, SIGLEC12, GGH, GEMIN2, RAB17, NSMCE4A, NFE2L3, GON7, G2E3, NCBP1, ZSCAN32, STAMBPL1, AUNIP, DYNAP, GNB4, ABCC3, KYNU, EPHB2, CYP4F3, C16orf89, METTL18, DPY19L4, TGM1, HOXB7, DERL1, COL12A1, LRR1, MGME1, ZNHIT6, SCX, GRB7, TSLIG2, TAF11, FRA10AC1, CNOT2, CCN4, GALC, CFAP20DC, COL1A1, ATL2, RMDN2, ELL3, FLVCR1, SNRPF, HAT1, CLEC3B, HSP90AA1, EGLN3, DEPDC1, MOB1B, XRN2, SYTL1, PSMA6, IFI30, CCDC9B, VCPKMT, FETUB, MINPP1, SORBS1, CYTL1, TBCE, SCAMP2, CRYAB, INHBA, NRG1, NUP43, HLF, PTGDS, CDCA7, NAT14, CCT5, OSR1, DONSON, IGF2BP3, SRPX, MYZAP, TBC1D30, MYL5, VAPB, KLK14, IRX2, MAPKAPK3, ABHD13, FLNC, SYNM, MIER3, KREMEN2, XPO1, LMAN2L, CCM2L, LRRN4CL, TNS2, GCFC2, TMED7, TOM1, NUP62CL, CENPK, VIPR1, CUL2, E2F1, KIF18B, CKMT1A, ACTL6A, NCCRP1, TGDS, CXCR2, PANX1, PLK3, RMND5B, OBI1, ANXA2, ZNF618, RRM2, TJP3, SCLT1, RBBP9, RAET1E, ITGB3BP, CCT6A, RBIS, PDIA3, LY6G6C, AMIGO2, TESC, USP1, MAP4K3, PIF1, GNG7, SERPINB11, ITGB1, PADI3, KIN, CSE1L, FLG, RNASE7, LYN, SERPINB2, CTLA4, GPR34, PLA2G4B, ATF7IP2, ITFG1, CHEK1, DCLRE1A, OGN, HOXC8, KANK3, BRIP1, PPID, GZF1, ZNF138, MFAP5, C5orf34, LYSET, PPIG, BCL2L2, MT1H, SUMO3, RBM43, SNCAIP, ACTR6, NFXL1, SLC38A6, METAP2, RBM41, TMEM45B, TSPAN13, PLCD1, GSTM2, MAK16, ZNF14, SPACA9, ZNF300, HENMT1, EVA1A, SULT2B1, MMP12, FBXL22, TTLL3, LMO7, LRRC17, SNX6, HDAC2, MCM8, ZBTB26, P4HA1, CGN, GLRX2, CD86, SLC5A3, TLR1, FEN1, SCNN1B, PINLYP, SLC12A2, PRELID3B, PPIL1, KHDC1, TMEM106B, MFAP4, NDC80, SGCA, CYP27B1, DUSP9, ANGEL2, NT5E, SMAGP, VIT, SLPI, COL5A1, TOM1L2, VSIG10L, CCL21, GPN3, ATP1A2, BRIX1, ZNF883, RSAD2, DIAPH3, PHF6, DAPP1, NAP1L1, FKBP3, ATF2, SEPHS2, KCTD14, PLAUR, CKMT1B, UTP23, CPNE7, TGFB2, ZBTB2, DDX21, MAD2L1, CEACAM1, RXYLT1, NIBAN2, SMIM5, ZBTB35, CDC50A, SMIM13, TRIP13, SHLD2, PCP4, DNA2, SLF1, ZNF639, MB21D2, NUDCD1, TMEM38B, CDC25C, PUS7L, PLEKHA7, SLC2A4, INHBB, LTV1, ERBB2, RFWD3, ADAMTS8, C14orf132, MEST, FOXL2, BCAT1, GPHRA, CENPM, NXPE3, PTPRJ, EFR3A, ATP13A4, POSTN, SALL4, SLC16A6, PPP1R1B, EPSTI1, BLTP3A, GOLT1B, LRFN4, TPSAB1, SANBR, BLNK, OSM, PTGS2, CD47, SLF2, HDIP1, CXCL6, AGFG2, CDKN3, MELTF, CXCL1, RORC, APOC2, CLSPN, CSTB, ADIRF, AP3M2, ABTB3, KIF20B, TF, RP9, TMEM185B, PLXNC1, CHKA, SLC24A3, TBX3, ZBED8L, ALG6, PLEKHA6, RBM18, PRKACB, TENT5A, CSTF3, SIX4, SNRPB, GPATCH2, DESI2, IKBIP, STRA6, TEAD4, TRMT5, GPR137B, ECHDC2, CCL3, KPRP, SPARC, TMPO, WDFY1, NUP133, ADCYAP1, TDP2, CBX7, CNKSR3, KIF3A, USH1G, RNFT1, CNTLN, ECHDC1, KCNK7, AIF1L, SS18L1, TMEM40, AMOTL2, LITAF, DES, HMGB3, RBPMS, SLC6A1, F13A1, LPGAT1, GBP1, ABLIM1, C3AR1, CEP44, DRC9, ERCC6L, CRNN, PFN2, IGFBP3, DNAJA4, UPK3BL1, CHRNA5, MMRN1, G0S2, DNAJC25, ACOT13, PNO1, CASTOR1, TP53RK, ETNK1, CHML, CAPN5, CRCT1, ECM1, SAXO6, CIMAP2, POMP, MYH14, ZWILCH, ITGA7, C6orf120, DDX18, TGM3, NAPEPLD, TMEM209, CD1A, ALG5, CBFA2T3, GTF3C1, NXT2, BOP1, SPAG17, CRISP3, CGAS, CSGALNACT2, TAF1A, PRSS8, CIP2A, BCL7A, TMEM230, DTD2, SYNPO2, DENND5B, SIM2, SLURP1, ZBTB9, ATP11C, GFRA3, DDIAS, DCBLD1, ZSCAN12, PODN, ABHD10, GMFB, ITGAV, SERPINH1, GAL, ARMC1, CD83, SLC25A13, RPGRIP1L, WDR72, HAS2, CTHRC1, SLC25A32, BIRC3, POPDC3, PLEKHM1, NTF3, CFAP97, RAD51AP1, GOLIM4, EXOSC4, KHDC1L, CNTNAP3, GK, COL5A2, STEAP1, TFAP2B, MGAT2, IL1RN, FOXP2, STAT1, CERKL, RGS16, PMS1, NETO2, RCN2, STRAP, DNAJC25-GNG10, CCNA2, NDUFAF4, SPC25, DEPDC1B, CKAP5, CNN1, SLC35G1, ZBTB1, TAF1B, PAPOLA, NUS1, CRIPT, CDK14, TIPE3, DZIP3, HAGHL, RNF222, STARD3NL, DHRS4L2, AK6, SOCS5, PCSK5, RAB2B, HELLS, TMED5, ANP32E, ASPG, SPOCD1, ARL4D, AGPAT4, OTOP3, CIBAR1, PPP1R3D, LAG3, FAM3B, SMC2, DARS2, UBE2S, EXTL2, MMP11, NOL10, EPHX3, SELENBP1, PMPCB, NUCKS1, ATP2C1, CPXM2, ENY2, FERRY3, SUPT3H, CENPV, EPOP, OIP5, COMMD7, MFAP2, DTNA, CCNE1, ITGA6, TLR2, MMP10, GIPC1, SPRR1A, SCNN1G, FXR1, TMEM68, CIDEA, ACOX2, HSPA1B, SPATS2, MAGOHB, ATAD1, CRB3, CCL3L1, RUMY3, ADO, MIDN, ORAI2, BAG4, DAAM2, ABR, SLC31A1, FUCA2, CD274, GALNT16, SKA3, C7, KDELR3, BCL2L12, ACP3, HAUS6, TTC9, NEMP2, TIGD7, POLD1, TENT5B, ABCE1, NKAP, CRNKL1, PAQR4, DEK, HMGN4, ADAM33, BYSL, ABCC4, WDHD1, MCTS1, DMTN, CEP55, TBC1D31, UTP18, CBFB, NDRG2, ABCA3, STX1A, CCNJ, BPNT2, FAM220A, GRHL3, LY96, RNF138, SSB, ZNF354A, RPS6KC1, CDT1, CAVIN2, USP45, TMEM167A, LACTB, TRMT6, CD207, ADGRE2, TBC1D32, C15orf62, VLDLR, POLR2J2, ADCY4, CKS2, ENTPD7, FUT3, CTNNBIP1, CYP4F12, CES2, DACT3, ACKR4, NUAK2, FOXN2, RBFOX3, MORF4L2, C8orf76, MKRN2OS, CLIP3, VOPP1, HSPH1, CXCL3, MIS18A, CRISPLD1, SLC30A1, KCTD11, TRNP1, SORBS2, EPB41L4A, MRPL19, ZNF107, FAP, MMP3, PLEKHF2, PGM2L1, WDCP, APOL6, CXCL11, NPPC, SPTSSA, RASSF8, CMBL, IFIT2, NDNF, CCL14, CASD1, IL34, TTK, CLU, PTPRK, ORC5, DRC11, COL10A1, CXCL2, DLG2, ABI2, URB2, NSL1, GLTP, STARD4, MMP1, CCL24, DYNLT2, PLEKHG6, SLC35A1, FASTKD3, PNPT1, SCARA5, ZMPSTE24, MYH11, ARHGAP10, EEIG1, CENPL, SMTN, PSMD14, RBM48, RBMX, UTP25, MME, RPN2, DCUN1D5, STK3, BAMBI, MISP3, ETV2, NPW, LGI4, CYP4F22, FADS1, UGT1A4, AASDHPPT, CPXM1, GLS, PRH2, FHIT, ADAMTS7, MCM6, IFI44, ALOX12, ME2, CACNA1H, SUB1, CTDSPL2, HNRNPU, PPL, C11orf24, MRPL15, TMED10, CRLS1, KIFC1, AQP1, LYVE1, RANBP6, LCN2, SFTA2, CENPW, MRPL1, PPT1, SVEP1, MINDY1, FADD, TMEM181, DTL, SNAI1, CDK6, CDH26, HOXD11, ACTG2, PLAC9, NR1D1, BBOX1, PGRMC1, C11orf52, LOXL2, TARBP1, TBC1D24, ITIH5, DDX60, POC5, REEP3, CLDN1, ORC6, TYMP, CCL20, MUSTN1, ADCY5, GDPD3, HSP90B1, EPCAM, GZMA, DBR1, PGD, LIPA, ELOVL5, CD276, NCAPG, LAMP3, HYLS1, ARHGAP11B, BNIPL, KRT4, DYRK3, NFIX, NECTIN4, KNSTRN, LRPPRC, CD164L2, FNDC3B, SLC2A13, HDC, CPSF6, MED17, TUFT1, RAD18, CCDC59, CKB, FMR1, CTTNBP2, TERF1, KRT6B, HOMER2, KLF15, NTAQ1, HEPHL1, SLC25A40, DPY19L1, GPN1, PPP4R3B, BAIAP2, LRRC20, TMEM70, TBPL1, RMI1, POLR2H, ADAMDEC1, MAPT, KIF23, CCDC126, GCHFR, GUCY1A1, GTPBP10, ATOH8, SCRN1, MICB, MPHOSPH9, CYP4B1, PCGF6, TXNDC9, HEXB, JUP, LOX, LHFPL2, IFIT1, MMP9, ENDOU, CRYM, EXO1, PKMYT1, ULK3, RMI2, CHN1, ANKRD46, BRCA1, TREX1, FBXO45, CARD14, ASPN, JPH2, APOC1, EPHA2, EBAG9, EHD3, MRPL3, TOMM20, IFIH1, CCN5, METTL5, PDK4, CDC25B, EPHX1, ASB2, RAB11FIP2, A2ML1, GCSH, TMX1, MUC21, HSPB2, ACTN4, GPAM, EXOSC9, CDA, VMA21, TIMELESS, RDH12, TFAM, FBXL6, CNOT7, COL9A3, CERS4, DNAJB11, GRPEL2, HSPB7, C3, CCL4L2, BCCIP, KRT78, EGR4, GGPS1, VAX2, RPSA2, SH3GLB2, CST2, SFR1, POGLUT3, CCL4, LAMC2, PGP, FBLN1, SLIT3, KRT13, MYBL2, SP140L, GTF2H2C, APCDD1, WARS1, CEP43, PRUNE2, LAD1, CEACAM5, ZNF605, CYP11A1, ALG2, TRAPPC6B, COXFA4L3, CCER2, TDO2, ATP1B2, WDR53, CENPH, RASAL1, EIF1AX, LRIF1, TOPBP1, SMIM8, SUPT16H, NBEAL2, ZFP69, CALM2, AURKA, IFFO2, SLC30A7, SPRR2D, TGS1, CCDC77, ZNF266, ARPIN-AP3S2, RUSC2, EDN3, ADAMTS1, PSIP1, RAB23, CADM3, GAR1, MRS2, LAMB4, LIMS1, FNDC4, EIF2AK2, PSMA3, PLK1, ITPKC, TRIP10, DHX57, PXDN, ADAM10, KIF26B, FUT8, PLOD2, MYLK, BRCA2, MCOLN3, NCAM1, TIMM17A, RBBP4, RFC3, GPX2, PDIA6, GNPNAT1, CD80, MSTO1, NFYB, LIPT2, THBS2, PID1, PMM1, IQGAP3, PDLIM2, SRSF10, HOXB9, IFIT5, CDCA5, LGALS9B, PLSCR1, DNAJC10, LRP6, RSL24D1, MTBP, RGS14, TM9SF2, POLR2K, B3GALNT1, CUL5, SYNPO2L, ALDH3A1, GADD45G, SFN, GDAP1, CCDC12, ARL6IP1, CCNF, SPRR2B, GINS4, TALDO1, LARP4, CTSL, ANKRD13C, ENTPD3, FCER1A, TPSB2, PABIR2, ATP6V1C2, TEC, C3orf18, BICD1, GYPC, TOP2A, SERPINF2, PHYHIP, ZKSCAN4, IGF2BP2, UPK1A, CKS1B, HOXA10, IGFL1, RBBP5, PLEKHG4B, CCNC, SOCS4, FOXQ1, FAXDC2, NHERF1, NICOL1, ZNF750, BBS10, C4orf46, GATC, ANKIB1, ANGPTL1, BGN, GPHRB, EED, ABAT, DDX55, GEMIN6, IL24, MT1X, ADAMTSL1, TIA1, MITD1, CDCA3, FCGR3A, NCBP2, TM2D2, ASF1A, CHAC2, CYBB, TCEA3, SLC52A2, GAMT, NANP, LNX1, NOP56, FOXC2, SPAG5, CYP2J2, CGNL1, CLDN5, HSPA1A, DLX1, SLC6A14, CCDC71L, MET, CBX3, NDUFAF6, DSN1, KLHDC7B, DNMT3B, KIF14, SGO1, MT1G, STIM1, CCL19, GINS2, MYOC, KNTC1, P2RX1, TBX1, CHORDC1, TMOD1, PSMD12, NUF2, PPP1CC, RGMA, TP53INP2, TRIM59, DCBLD2, LRRC34, SLC25A36, MSX2, MORN2, PRDX4, DHX36, MT1A, ZNF614, HOXA9, PIGW, SELENOT, NCKAP5, PRRG2, KRT31, IVL, PLEKHB1, SPP1, CENPU, PTCD3, GTF2H2, GNAI1, TXNDC16, GINS1, MTFR2, TSPAN7, DCP2, TMEM238L, CDCA2, EN1, STMN1, TXLNG, CYCS, ZNF888, RALGPS1, PDS5B, ACOT9, YIPF4, CCR1, SCIN, VEGFD, LYRM2, IMMP1L, MALL, ESRP2, MELK, ZNF260, CHRDL1, TPPP, BHLHE40, DMPK, BLVRB, SPIN4, TROAP, NPR1, THSD4, CMSS1, PTK2, APOD, NR2C1, DSCC1, FAS, ZNF180, ACKR1, GGTA1, LRP12, HSD11B1, MFSD8, MUCL3, PERM1, IL13RA2, ST6GALNAC1, HOMER1, WDR62, PITPNM3, IDO1, FZD2, CEP57L1, RBP7, CFP, DDX50, DCAF17, EPS8L2, TRIAP1, PCLAF, CD38, S100A16, PRPF40A, CDH11, HACD3, CSRNP2, RRAS2, TMEM33, ELF3, CLTB, CDCA7L, CYSRT1, XPNPEP3, SEMA3G, LRRC4, TPSD1, ADAMTSL4, CIDEB, PSMA4, KCNMB1, CHST2, ANXA5, LRRCC1, YARS2, ATAD2, INTS8, SNRPE, ZNF93, ZNF761, PCNX4, CCL8, HPRT1, POFUT1, GPIHBP1, ZBTB33, LYPD1, GBP5, SRSF1, GLA, SPPL2A, SLC35B3, SMIM15, TPPP3, CEP290, PUS7, E2F7, IFT80, RTP4, ATG4C, NLRX1, GFRA1, E2F6, DHX33, MRPL47, ST3GAL6, ECT2, CHTF18, IKZF5, ACSL4, RIPK2, HSPD1, RBL1, TREM2, TP53AIP1, SNRPB2, HS3ST6, WRN, HSPE1, PIGP, MRGBP, GPR157, SPRR2A, BHMT2, CSAG1, CIAO2A, HTATSF1, CD70, ATR, SRSF6, PMVK, CCDC138, BCL2A1, MMGT1, GTF3C6, MED20, BSPRY, NXPH4, ZNF165, CCNB2, CTF1, PARP9, SASH1, EMP1, NOP58, SGO2, LLPH, LAMA1, SYNCRIP, PTGES3, COL11A1, BUB1B, INKA2, NUBPL, SUMO1, KIF4A, JAM2, MRPL13, MAL, LSM5, AHNAK, IL36A, BARX2, NLK, EVA1C, MAP3K2, FAIM, ZSCAN26, PRIM2, F10, SPRED1, GFM1, RNF208, FAM91A1, MRPL50, EME1, PPFIA1, HOPX, CLEC10A, KANK2, RAI2, PDE7A, PGBD1, OVOL1, UBTD2, GSTM5, FAM180A, IFT81, RAD17, IL7R, DPY30, TTC22, ISG15, POLR3F, SEC23A, IGSF6, TMEM61, PAX9, U2SURP, COL1A2, FANCL, SPINK7, ADGRD1, STEAP1B, CBR3, CYP2C18, CCDC120
